Paper: PMC10249191
Source: Rummagene, which extracts columns of genes from supplementary tables. Genes are given as human symbols even where the study used another organism, and not in the table's order.

Column: 12859_2023_5347_MOESM1_ESM.pdf-9-Gene
Caption: COAD was majorly comprised of that particular type of cancer (85.25%) (see Additional file **1**)  Additional file 1. SM1. Data Procurement and Processing. SM2. Other Feature Reduction Techniques. SM3. Other Results. SM4. Feature Importances. SM5. Hyperparameter Tuning
Genes (23): ARHGAP4 CANX CCDC47 CCL25 DCAF7 DEFA5 DEFA6 EMP2 FDFT1 GSR GZMB LRRC59 NOS2 PRDX3 PROCR RBM3 REG4 S100P SARAF SEL1L3 TMED2 TMEM98 XBP1

Column: 12859_2023_5347_MOESM1_ESM.pdf-10-Gene
Genes (23): AKAP8L ARHGAP4 ASRGL1 CCL25 CCNB1 DEFA5 DEFA6 ENO3 ERI1 FLOT1 GSPT1 HDAC7 INTS3 LRIG3 MAD2L1 PGM2 PRR3 RBM3 REG4 S100P SURF6 TAF1C TTC21A

Column: 12859_2023_Article_5347.nxml--Gene_ID; 12859_2023_Article_5347.nxml--Gene_name
Caption: As observed from Table **5**  Gene ID and its pathological evidence towards colon cancer as per TabNetMAD2L1RBM3REG4CCNB1S100PPGM2ASRGL1DEFA5ERI1GSPT1
Genes (10): ASRGL1 CCNB1 DEFA5 ERI1 GSPT1 MAD2L1 PGM2 RBM3 REG4 S100P
